Source: Rummagene, which extracts columns of genes from supplementary tables. Genes are given as human symbols even where the study used another organism, and not in the table's order.

Genes (19): ACKR3, ADAR, CASP9, CAV1, CXCL8, EIF2S2, IFI30, IL11, IL17C, IRF1, IRF2, IRF3, JUNB, JUND, NFKBIA, RIGI, SOCS3, TNFRSF14, TRAF3
Column: v1.xml-Table_2-Gene

Genes (8): ATG7, C9, HSPB8, IL6R, POLA2, POLB, POLE, SP1
Column: v1.xml-Table_3-Gene

Paper: PMC4046121
